Paper: PMC5873788
Gene lists read by software from the paper's tables and supplementary files (Rummagene). Names were converted to human gene symbols, whatever the organism studied; row order is not kept.

Column: rbccv-33-01-0104.nxml--Abbreviations_acronyms_symbols
Caption: ACTCD31CTERGFDGFLI-1HHV-8HMB45IMAPETSMA
Genes (6): PMEL, FLI1, PECAM1, SMUG1, SMN1, ERG
